Gene lists read by software from the paper's tables and supplementary files (Rummagene). Names were converted to human gene symbols, whatever the organism studied; row order is not kept.

Genes (255): DENND1B, PRMT2, STN1, MTMR9, CEP170B, PBX2, FBXO31, ZNF771, OR52K2, ATP5F1D, PTP4A3, SASH1, GFPT1, SERPING1, CHD4, TSEN34, RPA1, SMAD3, SMN1, H4C5, SAR1B, UBA7, NSMCE1, FAHD1, HYKK, CTDNEP1, LILRB2, TOB2, CD68, SUGP1, NSA2, GOLGA7, RBM23, PARP6, RELL2, ADCY3, RANGAP1, PLCB3, NSMAF, CACNA2D3, RANBP10, KBTBD7, SRP54, MLLT1, SH3PXD2A, WWP2, NPHP4, MRPL45, RERE, PEF1, DDX10, CFAP46, YJEFN3, MAPK3, TTC13, VPS29, ARFIP1, SNX2, DNM2, SNU13, CSDC2, CCAR2, ATP1B1, TPRA1, TIMM29, PSMB10, DCTPP1, DUS2, UTP4, SMC5, CCNL1, METTL13, TXNRD1, GNA12, H2BC12, ABCF1, INF2, BCCIP, ATRAID, GAL3ST4, GTF2H1, CDKN2D, GSDMB, FBH1, INTS5, TET2, RPLP0, NPIPB7, ABTB1, AGRP, NTAN1, PRMT6, NEMP2, CORO1A, LRRC45, SOX7, SH2B1, SAMD8, LILRA3, MEI1, SGF29, BAG5, H4C11, BCL2L11, CACUL1, PTPN4, KLC1, INAFM1, CDK5RAP2, SULT1A1, KNSTRN, ESYT1, TCP11L2, ZNF76, GRINA, PCNP, CFAP20, ORMDL3, C16orf86, PLXNB2, SPRYD7, MPRIP, IQCK, CCNT2, TMEM81, SLC5A6, MED8, POLR1C, AKT3, MERTK, AKIP1, TMEM273, GDPD3, THRA, IMPG2, MBP, NDST2, TNFRSF10B, NPIPB3, GSKIP, ACOT7, MRPS35, ASPSCR1, CACHD1, LTBP4, PHF5A, OBI1, NRBF2, OGFOD1, YIF1B, LBH, DUSP16, FBXO38, PDCD4, STX2, IRF4, PFKM, CAPZA1, ATP2A1, KPNB1, SENP7, TIMP3, ARPC5, KIAA0040, ITGAL, CHN2, LPAR2, AGER, PRKCB, TOPORS, CASP8, NEU1, TEF, NAPSA, TXNDC17, RNF19A, TMX2, TUFM, CCNA2, TMEM25, ARHGAP5, PTGDR, ADM, YIPF2, VEZT, CHP1, INPP5K, NELFA, ARHGAP17, PTGFRN, ERAP2, OTUD4, CTCF, RHBDD2, RSU1, SMCR8, CHPT1, MAP1LC3B, CD3D, NDUFA13, FEZ2, FGFR1, KCTD13, CYTH1, RNF130, EDC4, FCAR, MSRA, MYSM1, TRIOBP, RBBP5, DSTYK, IFT88, NSUN7, TSSK6, TRIM32, MAD1L1, GRK6, PHB1, DENND6B, WSB1, FAM13A, CFH, BOLA2B, IL12RB1, C8orf58, STAT5B, RPS10, SUGP2, IDH1, TSPAN3, ACAD9, NOC3L, PRDX5, ICE1, TMEM170B, PRKD2, EXOSC9, PPFIA1, CD101, STX4, LMAN2, NOL12, VEGFB, MNMIP1, MAP3K10, SMO, ZNF23, CDK13, VEGFA, PEX16, BUB3, NME7, WDR4, RGS14
Column: 41392_2025_2547_MOESM4_ESM.xlsx-Supplemental_Data_11-Unnamed_2

Genes (691): ARFIP1, SIK1, DIP2B, PNPLA7, ZNF23, MXRA7, PSMD13, OVCH1, IRF3, EPRS1, MTMR11, HORMAD1, NEK10, HMGCS1, ARRDC4, ABCF2, HACL1, MAP3K20, MAU2, RBMS1, PHIP, NDUFC1, YY1AP1, TRAPPC2L, RAB18, MAP2K5, MINDY2, ICE1, EXOC4, SIDT2, PPP1R16A, TPRN, RMP24, RUFY3, AGFG1, LGALS9, TMC6, SAAL1, CHCHD5, CEND1, PBX2, TANK, SEPTIN9, ADCY3, VPS35L, ZNF667, C1QBP, PAFAH1B3, NIN, ZNF365, TMEM14A, ORM2, UBR4, SSNA1, AKIRIN2, PSMD1, LIN52, ICAM1, RGMB, SGCA, GIPR, DENR, C19orf12, TRAPPC3L, ARID4A, MPO, EDEM3, ACADVL, SLC35G5, SFXN2, SCNM1, EIPR1, TATDN1, C19orf47, FAM234B, CHD2, SHB, ORM1, GPATCH2, NEIL2, PFN2, MED22, RAB33B, RPS14, MRPL21, SLC2A4, ASNSD1, MRPL51, RSRC2, PIGN, MC1R, AGL, CCDC92, PIF1, ANKRD13A, MSH6, SF1, RNF112, SCIMP, CEP85, SRF, ARL2BP, CFAP97, HAUS8, ZFP82, IFT38, ERAP2, FBXL20, MYPOP, NOP58, GCNT2, OXER1, MEX3C, FLYWCH1, SLC1A5, SPTBN1, HELB, IRS1, DSG2, DAPP1, PRKG1, TFAM, ZNF343, OR2B6, PIAS3, LCLAT1, DNAJB4, AVL9, SENP1, CNP, SERPING1, UNC5B, PPL, APH1A, MXI1, TIGD5, ICAM4, TBXAS1, NGDN, SUGP2, PHF10, OXTR, EIF3CL, LYNX1, ZNF704, CHMP1A, ARID3B, COMMD10, SLC25A4, ZBTB38, ARMC3, TMEM259, ELF2, NR1I2, MYO1H, AKIRIN1, ACOT8, MPC1, CNR1, ZBTB5, KIFC2, ACOT2, GRPEL2, NPPA, PARN, ADORA3, AP4E1, CCL4L2, SNPH, CDKN2D, RPRD1A, RASGRP3, SLC25A23, PTPRA, MMP9, RABGAP1L, CDAN1, CEP162, ZBED3, TARP, NOM1, HK1, QSOX2, CEP250, RBM39, DSTYK, SLC26A6, DHX57, TPST2, TMEM178B, C10orf88, SEC14L4, NIFK, NME3, ENO4, HEMK2, ARHGEF17, PRAG1, SPIRE2, GRAP, SOX7, SHTN1, ACVR2B, YPEL1, PLA2G15, IL1R2, CFAP58, ARL6IP1, PTDSS2, CD8A, APOBEC3G, KHDC1, MED4, FMNL3, PASK, SEZ6L, IK, NT5C, ZNF77, LRRC37A2, GNAI3, ZNF71, ZNF583, MRPL41, PEX16, SPTLC1, PTGES3, CUL3, CLASP1, ISM1, LRRC70, RBP7, SF3B2, CTNNB1, ZNF280D, PLXND1, BRAF, INTS11, CUL7, DUSP5, SUPV3L1, ZDHHC11, UTP6, COL17A1, SUOX, LINGO4, CCDC7, CCDC88C, WDR4, HSP90AA1, TNFRSF4, PDRG1, TMEM263, ERAP1, NET1, CTTN, NUDCD3, RPS5, NELFCD, LMTK1, WDR7, WDR55, TIMM29, WBP11, ORMDL1, PRPF39, C2orf42, PKNOX1, TRIM26, THAP3, MOB2, HEATR6, KCNH3, ATP6V1C2, SHROOM1, TTC13, MTA3, SIN3A, STIM1, TNIP3, RALGPS2, SFI1, MTERF4, AHI1, SKAP1, PLEKHB1, FITM2, FAM221A, NUAK1, TMCC2, IGHMBP2, GPR19, UTP4, STX1A, ERGIC3, CPTP, CSNK1G3, SBF1, NUP50, HKDC1, C1GALT1, LLPH, FAHD1, DOK2, UCP2, KIF2A, PAGR1, MOB1B, ADAMTS5, COMTD1, ARNT, ERC1, CBL, SLC39A4, RPS6KB1, PKHD1L1, MSL1, PPP5C, DNTTIP1, RHOT1, ANKLE2, ANO10, ZBTB43, WDPCP, XKR6, MAX, PURB, NEU1, STRIP1, IQSEC1, NDST2, E2F2, FOXK1, EML3, GINS1, CCM2, CCL28, G6PC3, TRIOBP, PCMTD1, MXD1, SLC25A26, COLQ, H2AX, LRIG1, ZHX2, PITPNA, AXIN2, SNX10, CIAO1, LGR6, SLC19A1, SNX2, USP35, UTP18, PAQR5, MSRB2, MICALL1, SPG7, SQSTM1, UBXN2A, NDC80, TGFB2, TMEM237, GET1, LMAN2, TIA1, RETREG2, SUZ12, FDPS, WNT11, CDK2, ATP9B, NDFIP1, CFAP20, MED28, MTDH, PXDN, ZNF835, TAGLN, C8orf58, CALML6, FBXW8, FKTN, F2R, ARV1, CD164, EBAG9, RRP7A, PABPC4, RDH11, ZNF189, TAP1, DCTD, ZNF263, PREP, PWWP2B, ZNF470, RERE, RIC8A, WDR81, CD70, FANCD2, RNF144B, C6orf163, NOC3L, NEMP2, MAP4K2, MPI, TRMT5, NCKAP5L, HAS3, POLA2, MRPS31, DKK3, FNBP1, ZSWIM3, CMIP, PLEKHH2, DCK, ZBTB10, MOCS1, TRMT1L, SULF2, RBMS2, PHF14, C14orf93, SELENOT, SIRPA, EXD2, HYKK, COX8A, HARS2, SUGCT, ZNF500, ASPSCR1, KPNA4, TNRC6B, BRD9, CAPG, MAP3K13, ZFYVE26, ZMIZ2, STK35, SCLY, TUFM, TBXT, TTC19, RNF43, ASF1A, TRIM46, MAP2, CBFA2T3, MBP, AKAP11, MYLIP, ANTXR2, ZMYM2, SYT17, PNPLA2, EEA1, RCBTB1, RAB29, CFAP70, XRCC5, ADD2, FAIM, TOGARAM1, UBE2D1, NMT2, COPS7A, TMBIM6, USO1, FYCO1, ZSWIM4, TYSND1, TTLL9, CYB5A, CORT, ZNF79, FBXL5, MCRS1, SCML4, OPA1, RHOQ, ANKRD22, MTX2, C6orf120, MAPK7, EEF1G, NUBP2, COL4A2, GON7, CYB561, SULT1A4, RPL12, ACAP3, DNAJB13, GSDMB, RRP36, ZFP14, ALDH6A1, ZSCAN16, GAB1, PARD3, LTN1, PIGP, DLGAP4, ZSCAN22, MACROH2A2, TUSC2, TRANK1, ACSM3, PTP4A3, IL10, WDR5B, RASL10A, WDR20, ERGIC2, GALC, MFF, MRPS14, NFYC, OPRL1, TSEN34, TSPOAP1, AIM2, SERPINB6, ANP32B, NECAP2, MAFB, CCDC157, GUCY2C, P2RY2, RNFT1, IPO8, CSTPP1, ZNF544, ARHGAP39, NUP88, GSR, ATF7IP, BZW2, TXNL4B, RFX2, HEBP1, COMMD4, CBX6, TNNC2, BMPR2, PHC2, ANKRD65, CCDC3, DPYSL2, NACAD, RNF4, RNF2, BIRC7, POU2AF1, ZNF76, ENTPD6, ANKRD10, SLCO3A1, POLDIP3, MTMR9, PNRC2, PHF11, NRP1, ZCCHC8, KRCC1, XRN1, STK24, ARL15, ALDH3A2, ARHGAP12, TNFRSF10A, GSTO1, RTN4, UBE2F, ANKRD17, ASXL2, SRGAP3, PDIA6, ITGB1, ARK2N, ALDOB, UBXN4, GBA1, GRB2, XRCC1, TMEM106B, CA11, FAM171A1, POLR3D, TARBP1, DGCR6L, ITGAL, FAM168B, ACVR1B, CORO2A, FLT1, FAM149B1, CCDC85B, ACSM1, HAVCR1, KRTAP29-1, SNRK, RAPGEF1, VWDE, LY9, DYNC1H1, CCAR2, PRELID3B, HIBCH, HIC2, MERTK, CERS2, HAAO, DCAF12, IL18, CITED2, RGS9, TRIM8, XPNPEP1, LGALS12, PDLIM7, GLB1, CNFN, THUMPD1, ZNF232, POLG, HNRNPUL2, JAG1, TGM3, DYNLT1, SRP14, ZSWIM1, RANBP3, ARF1, FBN2, ID2, LNPEP, IGF1R, CAVIN2, MTX1, NUDC, TASOR2, MICU1, ZZZ3, FDX1, SHISA5, FARP1, GIT2, PRRC1, MBOAT7, TNRC6C, DPYSL4, SNTB2, ZSCAN12, CRPPA, GAB2, MRPS6, GP9, TNFAIP8, RELCH, PLEKHB2, SEC63, SRSF10, PPP2R2D, PNMA8A, SEC14L3, UBE2E3, RAN, MTRF1L, MRPS16, CAPS, ARID2, TSPAN9, TMX2, H1-0, RGS12, SAMD8, GTF2E2, FILIP1L, ERCC4, TRIM59, TMEM81, B3GALNT2, DNAJB12, SPATC1, ARVCF
Column: 41392_2025_2547_MOESM4_ESM.xlsx-Supplemental_Data_12-Unnamed_2

Genes (425): SRR, MTSS1, RANBP3, ATP2A1, ACOT4, NUDCD3, CELSR2, DISP2, PPP6C, ANKLE2, GPR141, HEMK1, ACACB, VAV3, SRSF4, ARHGAP39, ZNF664, LANCL1, PPP1R16A, NT5DC1, KLHDC1, NSMAF, SENP1, BOP1, TIRAP, PYGB, NOL8, CDC123, CHKB, IKZF3, C12orf75, ZBTB38, TPSB2, YY1AP1, CLOCK, C5orf34, WDR81, TAF7, PNPLA7, IFT38, NNT, JMY, CCNYL1, GUCY2D, CCND3, SDC3, PSMC5, SUPV3L1, ANAPC13, H3-3B, OPRL1, IL15, TMX2, ATP6V1C2, ENSA, PPM1H, CAPS, CCDC126, PBX2, HDAC3, ZNF438, NOP14, DRAM2, TAP1, GLIPR1L2, PCGF2, CCM2, GIN1, RPL22L1, ADO, RASGRP3, PHRF1, CAPRIN1, SRP19, FOXN2, NMUR1, HLA-DQB1, BANK1, RMC1, RSRC2, DBN1, GNAZ, NPC2, WDPCP, SNX2, BMP6, MLLT6, INO80, SHB, CRYL1, TUFM, RAD23B, CABP1, ACOT2, ARL6IP1, TMED9, CNN2, NEIL2, CATSPERE, EDEM2, CEP250, NDST2, HK1, RHEB, PGAP3, ATP23, MGRN1, THOP1, NUBP2, TAF1C, FAIM, ZNRF1, LYPD2, BCKDK, TDRKH, NOA1, SCMH1, WWP2, P2RX5, NCOR1, CHFR, GALNT7, AMH, GRPEL2, SOX7, GINS1, RABGAP1L, CEP63, XKR9, NAV2, BCL11A, GSDMB, BCL9L, STAP1, SGCA, KCTD13, ZC3H12C, CAPG, TTLL9, CIMAP1B, TBXA2R, SUOX, CTTN, CLDN10, MYH10, IRF7, FBXL15, YIPF4, MCM6, FLI1, SPPL3, ADAM28, QNG1, SGCD, NMRAL1, ACTR8, ABRAXAS1, RNF13, ZNF146, CARD9, PKD2L2, SNIP1, LYG1, FRMD4B, TCF7L2, EEF1G, MAP2K5, RBMS2, RBBP5, GNGT2, AP1AR, SHPRH, RPRM, GOLGA1, RABGGTA, GAPVD1, DENND6B, RPS26, BCL2L1, NAV1, COX8A, ZHX2, INO80E, LCLAT1, SLC2A8, KRTCAP2, GCNT2, FNBP1, POFUT4, TSPAN32, SIVA1, STN1, ENTR1, MEFV, SSNA1, RABEPK, CAPN12, MICU3, IPO8, TANC2, JMJD1C, SLK, LKAAEAR1, PLTP, XPNPEP1, CFAP100, CERS5, PWWP2B, GPATCH2L, RBM39, CITED2, ASCL2, FOXO6, API5, ZBED3, TRAM1, PLEKHA3, LYNX1, POLR2B, RPL12, SRSF10, PDIA6, LRRC42, PHF11, KIF2A, IBA57, MICALL2, GRTP1, PIGL, MRPL9, SLC33A2, MRPS18C, STK11, IGFBP3, SPNS1, ALDOB, GGT1, SLC25A26, ABRACL, LIMA1, TMCO6, PBX3, RAB3IL1, ITFG1, CD14, PMPCA, SGF29, SSC5D, CYB5D2, CLP1, KLF9, RCBTB1, AXIN2, NANOS1, PRPH2, SOX15, CTDP1, LYRM9, MTMR9, LTBP4, CNTROB, CNKSR1, WDR25, ZNF335, C16orf95, DARS1, WAPL, SH3GLB2, IL17RB, BIRC7, EYA2, CAPS2, ZZEF1, CNTRL, UBXN2A, PCIF1, GOLGA4, ASPSCR1, BZW2, CHRNB1, H1-7, SMARCAL1, TFG, ERBB3, ZNF771, LRRC14, NAT14, NBPF1, ROM1, GOLGA8B, NPIPB7, GBP4, CD70, IPPK, TARP, SMPD3, SLC38A1, DNAAF1, THEM4, ARHGAP12, PIAS2, PDLIM7, ZNF79, TMED8, UBA7, SQSTM1, CCNT2, MAD1L1, RNF44, CCDC42, CCL28, C11orf21, GRK6, DIP2B, EPB41L3, SMPD2, TRIM46, DMAP1, DCTPP1, SAMD15, ADAMDEC1, UQCC1, GDF11, LOXL4, EML3, SYT17, COMMD2, GLB1, DRD4, HCFC1R1, AP1G1, ZFP82, FHL3, THBS3, DSTYK, ZMIZ2, SLC7A6, ZFP36L1, POLR3D, ZNF213, PLEKHA6, RPUSD4, ZDHHC5, STX4, GSTA4, IL18, TMEM129, CRY2, RASSF7, UNC13D, FEM1B, FAAP24, NACAD, MTX1, SLC39A3, EME2, EIF3CL, FCER1A, ZXDC, INTS10, SBF1, ACOT1, NCOA1, ARL6IP4, SULT1A1, TMEM81, ABCB9, PDRG1, FAM153A, TRAM2, DENND2D, ZBTB10, SLC75A1, LNPEP, ATXN1L, ALPK1, EXOSC3, PRSS22, OBSCN, CNOT1, AKR1B1, RYK, SH2B1, LIMD2, ERAP2, SLBP, STMN3, KCNAB3, TAL1, APBB3, ZNF280D, HSF2BP, UBE2G2, TPM1, GIT2, ATF1, HMGCS1, IGFBP7, ORMDL3, BRIP1, ID2, CD79B, SF3B3, PRKG1, TMEM259, STRIP1, ARF1, CRIM1, CAVIN2, SH3BGRL3, PIK3C3, LRFN4, CDK19, ZFTRAF1, VIPAS39, OTUD4, IL2RA, SETD1A, DGCR6L, ABHD12, EDEM3, NOXRED1, CTNND1, TOP2B, CREB3L2
Column: 41392_2025_2547_MOESM4_ESM.xlsx-Supplemental_Data_13-Unnamed_2

Genes (1044): PIP4K2C, H2AC19, EFNA1, MTARC2, SOBP, IQSEC1, COA5, HTRA4, PRKCE, PDE5A, AHNAK, CPSF4, CENPM, ME1, CAAP1, RAB3IL1, CTTN, GALNS, AANAT, HSPD1, WWP2, UBE2L3, FSCN2, ATP9A, EXD2, ABHD12, IGFBP4, LARP1, KDM1B, HAX1, DAPP1, UBAC2, RANBP10, DENND1C, RUNDC1, BCS1L, CHERP, FBH1, ZNF394, C2CD3, ASL, PLCH2, FTSJ3, HAGH, KCNC3, RPS10, DES, LPL, MAP2K3, ST8SIA6, C17orf107, TRABD, UBE3B, PPM1B, SIRPA, ZFP30, SH3BP1, CRYL1, MTRF1, SYCP2, HERPUD1, H6PD, PROB1, GFPT1, ZNF518B, GPBP1, SUSD2, EFHB, DEF8, CORO1B, SCAF8, PDSS1, BBOF1, DUSP11, COQ10B, BRIP1, NAT14, NCR3LG1, GRK4, ARMC10, SHISA5, DNAAF10, NAA40, NUTF2, DCBLD1, IMPG2, SMG8, GP1BA, SAMD4A, DUSP14, GNAI3, PSMA2, GLDC, SLC6A16, H2BC21, NDUFAF4, MLLT10, PPP1R12A, ANXA3, CCDC116, TMX2, PTGIR, NOC3L, ATXN7L3B, ZNF891, XKR3, TMPRSS9, HMGB1, LMAN2, SQOR, HEXIM1, PSPH, CGGBP1, VSIG10, USF2, SGCA, CIP2A, NAPSA, PLCB3, DAAM2, MYO19, GRPEL2, FASTK, ROCK2, NAE1, RPS6KC1, RNF25, ZFAT, TMEM97, HORMAD1, ARID4B, HAPLN3, MRPL21, LRMDA, FBXL5, RNPS1, OGFOD2, LYZ, ZNF638, RASGRP3, KRT222, CHST13, PCNP, IQCN, ULK4, UGGT1, PSPC1, AQP3, MRPL13, RNFT1, DTX1, CD247, ICE1, RUNX1, ANKRD13A, ARHGAP12, METTL8, MRPS16, SENP7, DTNBP1, LIN52, ITPK1, PROZ, TOM1, GLS, CHODL, FOXK1, FOSB, TNFAIP6, CAP1, CADM4, ATP11A, STARD5, PPIL3, NSG2, TAMM41, DNASE1, STAT1, CCDC146, TMEM238, UBE2E3, CCDC117, IL1R2, RPL21, CHRNE, PSMD5, RC3H2, CNOT6L, DIS3, PSMD1, CSE1L, LTB4R2, UNC5B, PTPN23, NGDN, SCGB1C1, ESAM, RNF207, CTTNBP2, PCSK7, ADAM8, PKD2L1, VAMP5, UBAP2L, MED4, CMTM2, CTSS, FAHD2B, SLC5A2, TSFM, WNT7A, EXPH5, POLR2J, ZNF20, HMGN1, HGF, KIR3DL1, CTDSPL, SNX32, XRCC6, PLIN4, PLPPR2, ZNF354C, POLR3C, LTB4R, GALT, NFE2L2, TDRD12, NTN5, PHB1, RORC, STRADA, CENPO, CDC14A, TXNRD3, ABTB1, CFAP161, AP1S1, PGS1, RAB29, ARL6IP4, CCDC77, ZC3H8, IL27RA, HYLS1, CYTH1, YBX2, RBM12, CABLES2, NDUFA11, PBRM1, CEMIP2, EED, TSR3, WAC, DYNLRB1, WDR1, PIK3C2B, EEF1G, AIP, DPP9, RGS14, PPARGC1A, PEF1, TOP1MT, RHEBL1, CSRP1, FMO4, IL11RA, MKNK2, CCS, CFL1, TNPO1, CEND1, ADD3, CCDC137, INPP5K, PTPRN, RBKS, KLF11, CD164, FNBP1, ABCD4, ELP5, LMBRD2, TUT7, NMRK1, LRRFIP2, USP18, NUDT3, SIK3, ATG10, FBXL15, DCTN2, CTNNB1, OXCT2, SUOX, MUC4, CCDC136, TMEM231, SERPINF2, PNMA8B, MTOR, SEMA4G, EGLN2, YWHAE, ZSCAN18, YEATS4, CHPF, ING3, ACE, CTDNEP1, BIK, GLRX, RPLP0, SHPRH, UTP6, MARCHF2, UGCG, XYLT2, SOCS5, GLT8D1, CYB5D2, HSP90AA1, SYMPK, ROM1, INMT, PTK2, GP9, EEF1AKMT3, SLC19A1, SRF, UBE2F, MARCHF3, IL32, TMEM205, SOCS6, DCTPP1, YWHAZ, IL12RB1, RSRC1, MSRB3, SMAD3, PFKM, ZFP2, SIL1, PF4V1, NEIL1, SESN3, BTBD10, C11orf58, RTF2, BBLN, MTREX, SUGP2, TP53INP1, TRAF3IP2, NRGN, MRPL10, OSBPL7, MPDU1, ZNF468, HINFP, TTC14, PRR11, MRPL49, FCGR2B, ABHD16A, LRRC45, NFATC3, BBS12, CDCA2, RARB, MTHFS, BRSK1, CLIC5, CDCA7, SAMD9L, TOP2B, SEC14L3, MRPS30, ZNF585A, SLC9A9, GXYLT1, AS3MT, PHF19, CD47, SSC5D, CPM, PWWP2B, CPEB4, NRG1, KMT2E, USP12, SYNGR3, ALDH2, AFAP1L2, CEP170B, TLNRD1, TRIOBP, ING4, KNOP1, PARK7, CEBPA, DNAJC13, RSAD1, PXMP4, GH1, GIPC3, SLC5A11, ZNF701, PSME4, SNAPC4, ZNF197, COMTD1, TET3, PSME3IP1, SLC4A7, CDKN1B, SLC75A1, TATDN1, BLOC1S2, FREY1, IGHMBP2, RAB14, FOXN2, REST, LMCD1, ISOC1, GSDMB, PSMB10, SPOCK1, C1orf54, CDK10, SAMD10, MVK, GASK1B, ADGRL1, APOA2, ORMDL3, IL16, LAMTOR1, DENND5A, AARSD1, COX8A, FAM153A, GIT2, PLEKHM2, HNRNPK, DDX52, TXNDC17, CXXC5, PSMA4, GTF2B, MTLN, RUSF1, ZNF362, AK9, XRN2, NDN, STT3A, THOC1, NTHL1, CAB39, RAB27B, ZNF140, SLC2A4, CALU, ZSCAN21, ZNF12, SMG1, UCHL5, TPD52L2, HSDL1, DDX42, XPO5, NAA38, ZNF26, AGRP, BRPF1, MEAF6, NUBP2, IFT140, UNC50, TEF, CSGALNACT2, SLU7, PRR14, PRKCQ, TMEM268, HIBADH, LRRC25, DENND3, TRIP6, TMEM69, GSTO1, UBE2D4, PPP1R9A, FAM89B, TUBA1A, RBM15, ARL6IP1, NOP58, AP1B1, GORASP2, SYT17, ACAD9, WDR43, GGNBP2, CRELD1, PITPNM3, AVIL, NECAB2, RERE, LEPROTL1, CASP8, PBX3, LRRC41, TCEA3, PXDN, TRIM13, KLHL6, PPP2R3A, CCL25, ARMC6, CMTM1, BAX, ANKRD36, HOXB2, RPS23, TM9SF3, SH3RF1, GPER1, BCR, PLD4, RANBP1, UTP14C, YAF2, LMAN1, ESYT2, RBM34, NUMA1, RASGRP1, ARL13B, SLC35E1, GPD2, TLR1, MAD1L1, ZDHHC6, CFLAR, TRPT1, UGGT2, CDK14, TCERG1, NVL, SAT2, TBC1D9B, FAM241A, RELCH, CYRIA, ARRB1, TMEM63C, DPF3, MUC1, PM20D1, IFIT3, MPV17L2, MRAS, ANKFY1, FAM222B, TJP2, NAALADL1, TOM1L2, XBP1, JUP, RNF130, RBM25, TTL, TRMT61A, SYNRG, RHOU, TRIM14, ROBO1, STK35, ICE2, MAP3K3, TMCC1, ZFP36L1, ARLN, RABGGTA, PRKD2, PXN, KCTD6, MMAA, SNIP1, TPST1, CRCP, TSLIG3B, LOXL2, SFMBT1, GTPBP8, ADGRE2, GSTP1, VSIR, ELMO3, MYD88, IMMP2L, ADM, NHERF4, RLIG1, CAT, DEPDC7, DCAF4, SLFN12L, NFKB1, STON1, ABCB9, ZYG11B, NRROS, PAPLN, CEP97, TCIRG1, SLC16A4, CORO2A, PPHLN1, MCM9, WSB1, GRB14, VASH1, DACT3, PXYLP1, FYN, CRACDL, UBE2Q2, ARHGEF7, IDUA, MBOAT4, LYNX1, H2AC20, TUFT1, ZNF264, PAK4, FAXDC2, PSRC1, FBXW2, ESR1, MEOX1, CADM2, RNF121, PCMTD1, TGFBR1, EEF2, NUP54, TEX264, GPR17, HMGXB4, CORO6, RNF112, CMTM4, MFAP3, MBNL1, ACTN4, TMX4, ZNF410, ZKSCAN7, SLC25A26, DGCR6L, SLC35E2B, KCTD13, ERGIC3, SOCS4, ALG5, TSPAN16, SCMH1, ZDHHC11, C14orf93, SP3, FMO5, CREB3, ARFIP1, UBE2E1, TEAD2, APH1B, ARGLU1, SLC15A4, OSCP1, PKN1, ISG20L2, ZNF383, ZNF771, EIF3F, CDRT15, SERPINE2, KPNA2, RHOC, VAT1, KIAA1143, HS1BP3, RET, SLC3A1, MRPL18, RTN4, EXOSC9, RPS14, FOXO1, CDK17, ASAP3, GRHL1, PGD, GRAP, TPRN, PCBD2, NEBL, PRELID1, CFAP58, XRN1, MBTPS1, ZNF568, GUSB, KCNB1, ARHGEF40, AQP9, MRPS35, MON1B, ARF1, ZNF543, RPS6KB2, GBA2, ENPP4, NUDT8, IFT56, THAP9, SEC24B, RNF19A, FOXO3, NOTCH1, CEP68, SLF1, VAMP4, EEIG1, CLIP4, CD320, CD3D, PABPC4, ACVR2A, RPTOR, SDHA, VEGFA, SERPINC1, RBM39, PEMT, CACNA1H, SLC38A10, EPB41L2, PWWP2A, DGAT2, RIMS3, BBC3, LYPD2, TLE4, DNAAF5, COMMD10, FRMD4A, KIAA0753, PDLIM1, RAB24, CIAO1, PXDNL, SERTAD2, ZNF607, MTA2, SEC24D, TK2, PRR15L, PTBP3, UBE3C, SSNA1, PARP6, BRSK2, CDHR3, RFTN1, DNAJC5, DHDH, BOP1, SASH1, AZI2, KDM5A, ALKAL2, CDT1, ZNF318, NME7, SUCLG1, MUS81, NAA16, SAP25, C20orf204, RRP8, GSTM2, CSNK1G3, ZBTB6, GRM2, S1PR5, TBPL1, LURAP1L, GPR155, SELENOF, VASH2, SLC25A23, TPM1, CDKL1, RBMS1, EIF3K, SIGLEC9, MOV10, LRPPRC, TTC28, RALY, ZNF852, CEP85, DYNLT2B, MCAT, MAP4K4, POGLUT3, TEX261, GGA1, STYX, PIGC, NACC2, ZNHIT3, HHIPL1, CPNE1, TMEM258, EXOSC10, SERPING1, NCAPG2, THEM5, MSH6, SPCS1, NUMB, FAM114A1, GDF11, SLC25A37, PXK, LGALS9, SHB, RMI1, MUC6, IP6K2, LUC7L2, IMMT, ALOX5AP, ARHGEF12, ODC1, ARRDC4, RRP1, EEPD1, KDM6B, HAVCR2, OMA1, POLD3, ACACA, METTL13, RASAL2, NMT1, ASPSCR1, RHOG, ITCH, PKD1, DIDO1, FAM174B, RAPGEFL1, WSB2, DAB2, PHF20, SLBP, PSENEN, PDE6G, SEH1L, ZBED5, GID4, CFAP46, KLC1, FCGR2A, TCP11L1, RGP1, DVL2, HYKK, EIF3J, ARHGEF17, PPP1CB, AP2S1, ZNF785, NFX1, CEP250, ING1, NDFIP1, EPM2A, GPSM1, MERTK, MCM2, PODXL2, VPS36, DMPK, RFX2, ERCC3, ADCY6, PPP3CA, SUGT1, PLEKHO2, EML4, EMB, FBLN2, F2R, IDO1, TAC3, ZNF622, LYSMD4, TLR10, TSGA10IP, NR1D2, GATA6, ST7L, CCNY, TM4SF19, NUP93, KLF9, MAP1LC3A, SMAD5, ATP6V1E2, YWHAH, ATG16L1, CHCHD2, GGPS1, TMEM144, SCAP, PI4KA, ANGEL2, NUDT2, MFGE8, C8orf58, RNF24, SPX, CFAP70, MEX3B, MYO1B, FAM149B1, GPI, DHRS13, RAB21, HELLS, PPP3R1, FBXO2, SIGLEC7, CCDC186, PTGER4, CHEK2, PEG10, PIEZO1, ZNF710, DNAJB4, TSHZ2, FCRL3, ICA1L, ERGIC2, SENP3, COL4A2, HS2ST1, NAA35, TLK1, CREBL2, FAM174A, DHRS11, ARFGAP3, C1orf198, TRIQK, ZNF493, PSMC2, ACSS2, KRI1, UEVLD, MRPL24, LMNTD2, ITGB1, KLHL18, DTHD1, DGKQ, DPH3, CSTB, EEF1D, CREM, MARCHF9, BCL11A, IFRD2, DNAJB1, CNRIP1, ADO, ABCF2, GAL3ST4, CRAT, PFAS, SSBP2, HOXA2, RHOT1, CNN2, PSMB3, FAM178B, MED9, GLCCI1, ZNF76, HEXIM2, PDS5B, RFLNB, KIAA1958, EXOC3L2, PEX16, ILRUN, LMF2, MRPS31, GANAB, ADGRG7, ISYNA1, ADAMTS2, CD44, EPB41L5, LIMK1, LCLAT1, METTL25B, NASP, PRPF6, POLE, INPPL1, PARP10, GNL3, ENPP5, G3BP2, SRP19, ZFP90, ELMO1, BORCS6, NFYC, COQ10A, PCSK6, CLN8, ARID4A
Column: 41392_2025_2547_MOESM4_ESM.xlsx-Supplemental_Data_14-Unnamed_2

Genes (717): PSAP, ASPSCR1, GCKR, LGALS8, C1QTNF3, NMRK1, STX7, MMP8, KIRREL2, SOSTDC1, PRDX2, TMEM25, TYMP, FGFR3, LILRB5, ARPC1B, SFTPA2, SEMA3C, ITIH5, COL11A2, ASGR1, GORASP2, TAFA5, PLG, SAT2, TNFRSF11A, TEC, PLEKHO2, CAB39, PARP1, TGFB1, LPA, IL9, RAB31, PROK2, GUK1, PFKM, TFPI, EFEMP1, SIRPB1, CBR1, INPP1, RIGI, SERPINA1, CEACAM1, TSPAN15, GLRX3, BAG3, MMP13, LMNB1, CALCOCO1, CCL24, SEMA3F, CRYBB1, AZGP1, SETMAR, GFRA2, PRKCB, ATRN, NMT1, TGFBR1, FCRL3, ADGRD1, CSF3, LAMP3, COMMD1, APOBR, NAGLU, PLA2G2A, CTSA, CXCL14, COL6A3, DNAJB11, MRC2, SUGP1, SERPINI1, CTF1, ADGRG1, CPOX, ENGASE, BST2, MAN2B2, SCARF2, TNFRSF6B, SPINT2, SCRG1, RTBDN, RAB21, CRABP2, ATXN2L, CMPK1, CHL1, SIRPG, LINGO1, BOC, SCARB2, SNX1, IL12B, KNG1, HMOX1, CTRL, GSTM1, IL1R2, GPR15LG, CRHBP, DTD1, SPARCL1, MRC1, GCLM, KREMEN1, CHI3L2, SDF2L1, TNFRSF8, IL36G, ISG15, CPB1, SIGLEC9, PYY, G3BP1, PGF, GBP4, CD5L, GPR37, ETFA, TFRC, NHEJ1, IL33R, FCGR3B, CHMP3, BDH2, UBE2F, TCN2, ADAMTSL2, DCXR, ACHE, JUND, HAPLN1, IMMT, SHBG, LAYN, TRIM40, ANGPTL1, CPA2, UBE2L6, EPO, SSC4D, CFH, MANBA, AGRN, ANPEP, AMY2B, SNX15, ARFIP1, INHBB, CHCHD10, SPINK6, POGLUT3, CNN1, GSTP1, DNAJB12, PLXNC1, TRIO, TSTD1, DEFB104A, PSG3, MAP1LC3A, DBNL, LRIG1, HTRA1, ANXA2, SCUBE3, IL1RN, ANTXR1, TPSAB1, FGL1, DYNLT1, MCCD1, MTHFS, CABLES2, ERAP2, VWA2, MAP4K5, ITIH1, AFP, EPHA10, LAIR2, CANT1, CDC27, COL10A1, NPNT, IL6ST, RCN1, GFRAL, CNTN4, SEL1L, SERPINA4, TANK, C2CD2L, CHD1L, CCDC134, AKT3, ST13, KLC1, ACY1, EGFR, SAR1A, CDHR5, LRRC32, CAMK2D, TEF, OLFM1, CLEC3B, PAM, FAM162A, HARS1, MYOM2, PCBD1, RALY, CD276, ALCAM, CPQ, KYAT3, CD207, PCOLCE, APOA1, SUSD2, SWAP70, AAMDC, LEAP2, CCL13, ACOT13, RGMB, LGALS3, CA12, SERPINA6, IGFBP3, DBN1, FBLN1, CYB5A, PSG7, MOCS2, CRISPLD2, LTB, DECR1, LRRN1, CALCA, TMEM132C, RRM1, VEGFC, CSRP1, UROD, ARHGEF5, ASGR2, TRAF2, SERPING1, BTN3A2, IMPA1, AKR1A1, BTN2A1, B4GALT1, FCRL4, TLR3, DARS2, RBP7, IRF2, GPR158, HP, CCL17, GOLM1, AP2A2, ADA, ALOX15B, SERPINB9, FHIT, ATOX1, CD302, CST6, LRP4, ASAH1, OAF, UBE2C, FGFR1, CSF2, SHARPIN, ADAM12, TCL1A, MAD1L1, OPCML, BPIFA2, SELENOM, LZIC, SMPD1, SMOC2, HEBP1, IDO1, FLRT3, HSPA1A, FXN, LGR5, PDGFRA, PRXL2A, SPHK1, CLIC1, BRD2, HAGH, SERPINA11, QPCTL, LY75, APCS, APOE, CLSTN3, F12, PMM1, CXCL13, ADM, DEF6, IDUA, MMP9, RSPO3, CD5, C5, BMP1, OXT, C19orf53, LCT, ATRAID, CNTN1, PDLIM7, COL24A1, PILRA, SNAP25, APOC3, CD38, VARS1, ACAT1, CSF1, IL5RA, UNC5C, GRAMD1C, CIT, SERPINF2, AMY2A, CLIC4, FAM177A1, F5, INPP5B, EHD3, GIMAP8, COL6A1, ERBB3, CDON, DCTD, RMDN1, COL28A1, ERBB2, NOTUM, GIPC2, RARRES1, ERI1, KIAA0319, CNDP1, UBE2I, PRCP, CTSE, SHMT1, NCR3LG1, PLCG2, VCAN, CRACR2A, CXCL11, GPC5, VAV3, FLRT2, NRXN3, ICAM3, CRYGD, ITGAL, CFHR5, NADK, HLA-E, CD164, OSMR, RABGAP1L, CEMIP2, IHH, PRSS22, PROS1, MOB1A, IFNAR1, CCL22, HSF1, FAHD1, ELOA, LONP1, SFTPD, F11R, FRZB, CTSS, BAMBI, NT5C2, GATD3, PRDX1, SPINT3, NAAA, BCHE, PRSS2, PRG2, F2R, TACSTD2, ITIH3, IL7R, MTPAP, TEPSIN, THY1, CCL5, IL17RD, LILRA3, TIMP3, CD101, MSMB, TIMP4, RIDA, UROS, SPINK7, PILRB, FGFR4, CLPS, APRT, BCAM, PRG3, PLXDC1, PBRM1, ITGA2, B3GNT2, ASAH2, ADAMTSL1, CLC, TSPAN8, TYRO3, SULT1C2, BMP6, OPLAH, DAG1, ALDH5A1, PEX14, WWP2, F2, CRELD2, PDHX, TNFRSF10C, GSTO1, CSK, MGAT2, TRIL, TIE1, B4GALT6, BIN1, SEMA6A, KLK14, MFAP2, EDIL3, PDLIM4, A1BG, LILRB2, MSMP, SVEP1, PRSS8, RET, VOPP1, MAPK3, DNAJB4, ELANE, TNXB, MDK, EPHX2, CEACAM21, SMAD1, CD109, LTBP4, CPA4, SRA1, THSD1, CDKN1A, PCNP, RELT, NAP1L4, IPCEF1, FCRL1, VSIR, SH3BP2, HNRNPAB, DNAJC30, IL17F, CILP2, IL31RA, TLR1, LTA, IL27RA, VASH1, ENO3, GASK1A, HMCN2, SESTD1, CNPY4, CTSF, SEC22A, NOTCH1, FAH, GDF15, FOLR1, RHOC, APOA4, LILRA4, BTN3A3, IL2RA, PTHLH, FCER1A, HSP90B1, MST1, B3GAT3, SFTPB, POR, ABO, GM2A, FCAR, PPT1, RPA2, HLA-DQA2, CCL2, PTGR3, ARG1, DNAJB14, LRP10, LAMA4, RTP4, PACSIN3, FCGR2B, CEACAM6, MOG, MATN2, CRNN, CFHR3, DHX58, DCTPP1, TNN, NECTIN2, LMOD1, KIT, CXCL17, PRTN3, TMEM132A, SPARC, TOP2B, RNASE4, CACYBP, ERAP1, MESD, RSPO2, NID2, ADAMTS8, KLK3, SULT1A3, FUT5, STX4, TACC3, LSAMP, TREML1, TNFAIP8, LILRB1, ESD, IFI16, IL12RB1, SOD3, NEO1, TNFSF8, IGLON5, FCN2, HK3, DCPS, RIPK2, MANSC4, H6PD, CST3, HIP1R, HHIP, TXNRD1, NFU1, MMP12, TPSB2, PLXNB2, KL, FCGR3A, LYPLAL1, PIP4K2A, FAM151A, NEXN, PNLIPRP2, NOS2, PEBP1, TNFRSF13C, ENTPD6, SUOX, NIT1, CD6, ADH1A, MARCO, CRAT, CNTN2, PF4, KEL, PCSK9, NEK7, TIMP2, PELO, ERO1B, TNFRSF11B, LRIG3, MTRF1L, SHH, PIBF1, SFRP1, PEAR1, ASPN, FAP, MELTF, PRSS53, CXCL6, MMP16, PTGR1, CCN3, GGPS1, CTSZ, F3, RABEPK, ACAN, TMPO, DKKL1, APLP2, CES3, GGACT, CD28, CDH5, DTYMK, STIM1, NUDT2, PRDX6, ELN, GAS2, CACNB3, CAMP, SERPINA9, DPEP2, FAM20A, TNFRSF10B, LMAN2, LTBP3, BPNT1, PPCS, CEACAM8, YWHAE, CTSB, ITGAV, METAP1D, MICB, ACOT8, FCGR2A, TIGIT, EDAR, TTL, CD200R1, STARD10, SEZ6, AGRP, LRP11, CCN4, SKAP1, NCAM1, TPSD1, CELA3A, NIT2, PPIE, SMTN, PTS, ARHGAP25, LILRA6, IRAG1, PLTP, MASP1, HAPLN4, RPN1, BST1, NBL1, IGSF9, IGFALS, HPSE, CDH6, SNAP29, B4GALT7, SERPINB5, CHRD, A4GNT, MCL1, CDKN2D, ADH4, CD40, COQ7, CTSH, DLL4, CNRIP1, SULT1A1, COL15A1, TSPAN1, FSTL4, NTRK3, TGFB2, THG1L, SDC1
Column: 41392_2025_2547_MOESM4_ESM.xlsx-Supplemental_Data_15-Unnamed_3

Paper: PMC12819415 (part 6 of 7)
